Paper: PMC7368073
Source: Rummagene, which extracts columns of genes from supplementary tables. Genes are given as human symbols even where the study used another organism, and not in the table's order.

Column: 41598_2020_Article_68779.nxml--Gene
Caption: Whole-exome sequencing identified candidate causative variants in eleven genes in seventeen individuals (Table **1**)  Details of genes and variants obtained from the analysis of whole-exome sequencingPolyPhen2OTOFN/A,N/A,Dc.2443delCp.(Gln815GlnfsTer1)GJB2c.370C > Tp.(Gln124Ter)BSNDc.35 T > Cp.(Ile12Thr)SLC26A4c.269C > Tp.(Ser90Leu)OTOANC_000016/g.(21575218_21624036)_(21747738_21777910)delRDXMYO7ACABP2CHD7BHLHE22ESRRBUnknown
Genes (11): BHLHE22 BSND CABP2 CHD7 ESRRB GJB2 MYO7A OTOA OTOF RDX SLC26A4
